Source: Rummagene, which extracts columns of genes from supplementary tables. Genes are given as human symbols even where the study used another organism, and not in the table's order.

Genes (10): IL1RAP TRAF1 CSF2RA CCL2 IGF1 TNFAIP3 IL6 CXCR4 IL1R1 CXCL2
Column: 12933_2024_Article_2298.nxml-Table_3-Symbol

Paper: PMC11214218
